Gene lists read by software from the paper's tables and supplementary files (Rummagene). Names were converted to human gene symbols, whatever the organism studied; row order is not kept.

Genes (12): IL3, IL9, IL5, IL27, IL22, LIF, IL18, IL4, IL6, IL2, IL7, IL31
Column: CTI2-14-e70049-s001.docx-0-ProcartaPlex_Human_Immune_Monitoring_Panel_65plex_Cat_EPX650-10065-901_1

Paper: PMC12318685
